Paper: PMC7711058
Gene lists read by software from the paper's tables and supplementary files (Rummagene). Names were converted to human gene symbols, whatever the organism studied; row order is not kept.

Column: bsr-40-bsr20202376.nxml--Gene
Caption: gene numbers contained in the bottleneck layer were specified as 5 and 50, respectively. **Table 2**  The 50 genes remained through autoencoder algorithmFCRL4LINC00898LOC101928932TLX1MS4A15GOLGA8TLOC284930MIR8071_1UBE2E2.AS1EIF4E1BASCL1WT1_ASLINC00052GOLGA6L3LINC00628OPRPNGAL3ST2LINC00466ACTL8LINC01344GPR139RTBDNTMEM270LOC101928978PRAC2
Genes (13): CLPS, TACR3, PYDC1, EPHA8, GNGT1, HOXB13, KISS1R, POTEC, MAGEA6, ADAMTS20, LHFPL5, WT1, MAGEA3

Column: bsr-40-bsr20202376.nxml--Gene_1
Genes (13): ASCL1, TLX1, RTBDN, FCRL4, GPR139, EIF4E1B, GAL3ST2, OPRPN, MS4A15, ACTL8, TMEM270, GOLGA8T, PRAC2
